Paper: PMC8073060
Gene lists read by software from the paper's tables and supplementary files (Rummagene). Names were converted to human gene symbols, whatever the organism studied; row order is not kept.

Column: cells-10-00922.nxml--AKAP
Genes (6): AKAP8, AKAP5, AKAP10, AKAP1, AKAP12, AKAP6
